Paper: PMC9967557
Source: Rummagene, which extracts columns of genes from supplementary tables. Genes are given as human symbols even where the study used another organism, and not in the table's order.

Column: ijms-24-04156.nxml--Human_Gene
Genes (7): GJA1, GJA3, GJA4, GJA5, GJB1, GJB2, GJC1
